Paper: PMC7164433
Gene lists read by software from the paper's tables and supplementary files (Rummagene). Names were converted to human gene symbols, whatever the organism studied; row order is not kept.

Column: peerj-08-8901-s009.doc-0-Gene
Caption: can indicate natural selection acting on the proteins. All of the concatenated 13 PCGs (**Table S3**)  The order and length of nucleotide and amino acid from 13 protein-coding genes were used in the analysis  Click here for additional data file
Genes (13): MT-ATP6, MT-ATP8, MT-CO1, MT-CO2, MT-CO3, MT-CYB, MT-ND1, MT-ND2, MT-ND3, MT-ND4, MT-ND4L, MT-ND5, MT-ND6
